Paper: PMC12500530
Source: Rummagene, which extracts columns of genes from supplementary tables. Genes are given as human symbols even where the study used another organism, and not in the table's order.

Column: HSR2-8-e71318.nxml-TABLE_1-Degree
Genes (15): CCL5, CCR2, CCR5, CCR7, CD19, CD40LG, CD69, CTLA4, CXCL10, CXCL8, CXCR3, CXCR4, IL6, ITGAX, PTPRC

Column: HSR2-8-e71318.nxml-TABLE_1-Closeness
Genes (15): CCL5, CCR5, CCR7, CD19, CD40LG, CD69, CTLA4, CXCL10, CXCL8, CXCR3, CXCR4, GZMB, IL6, ITGAX, PTPRC

Column: HSR2-8-e71318.nxml-TABLE_1-Stress
Genes (15): AURKA, CCL5, CCR7, CD19, CD38, CD40LG, CTLA4, CXCL8, CXCR4, IL6, ITGAX, LCK, LEP, PTPRC, ZAP70

Column: HSR2-8-e71318.nxml-TABLE_1-BottleNeck
Genes (15): CCNA2, CD27, CD40LG, COMP, CXCL8, ELANE, IL6, ITGAX, LCK, LEP, PTPRC, S100A9, SEMA3A, TCF7, TLR8

Column: HSR2-8-e71318.nxml-TABLE_1-Radiality
Genes (15): CCL5, CCR5, CCR7, CD19, CD40LG, CD69, CTLA4, CXCL10, CXCL8, CXCR4, GZMB, IL6, ITGAX, LCK, PTPRC
